Gene lists read by software from the paper's tables and supplementary files (Rummagene). Names were converted to human gene symbols, whatever the organism studied; row order is not kept.

Genes (7): ENO1 GAPDH HK2 LDHA NEK2 PKM SLC2A4
Column: 13045_2017_Article_392.nxml--Gene
Caption: and glyceraldehyde 3-phosphate dehydrogenase (GAPDH) mRNA as reference. Primer sequences are listed in Table **1**  Primer sequences for real-time PCRPKM1PKM2GLUT4ENO1LDHAMCT4HK2NEK2GAPDHNEK2 ChIPNegative ChIP

Paper: PMC5237262
